Paper: PMC3875574
Gene lists read by software from the paper's tables and supplementary files (Rummagene). Names were converted to human gene symbols, whatever the organism studied; row order is not kept.

Column: pone.0085639.s002.doc-0-Gene
Caption: genes that encoded K + channel proteins and measured their mRNA expression using qRT-PCR (**Table S2**)  The expression of mRNA among the 4 groups. (DOC)  Click here for additional data file
Genes (21): HCN1 HCN2 HCN3 HCN4 KCNA1 KCNA3 KCNA4 KCNA5 KCNAB1 KCNB1 KCNB2 KCNC1 KCNC3 KCND1 KCND2 KCND3 KCNE1 KCNE2 KCNH2 KCNJ2 KCNK1
